Gene lists read by software from the paper's tables and supplementary files (Rummagene). Names were converted to human gene symbols, whatever the organism studied; row order is not kept.

Genes (25): AXL CSK DDR1 EGFR EPHA3 EPHA4 EPHA5 EPHA8 EPHB1 EPHB2 EPHB3 ERBB4 FGFR3 FGFR4 FGR FLT1 FYN PTK2 PTK2B PTK6 SRC SRMS SYK TXK ZAP70
Column: pnas.2413837121.sapp.pdf-1-Kinase

Genes (22): ALK BLK BTK EPHB1 EPHB2 ERBB2 ERBB4 FER FES FRK FYN HCK LCK LYN PTK6 SRC SRMS SYK TEC TNK2 TXK ZAP70
Column: pnas.2413837121.sapp.pdf-2-Kinase

Genes (966): AADAC AARS2 AASDH AASS ABHD1 ABHD10 ABHD11 ABHD12 ABHD12B ABHD14B ABHD16A ABHD16B ABHD17C ABHD2 ABHD3 ABHD4 ABHD5 ACAA2 ACACA ACAD10 ACAD11 ACAD9 ACADL ACADM ACADSB ACADVL ACAT1 ACAT2 ACER3 ACHE ACLY ACO1 ACOT12 ACOT2 ACOT8 ACOT9 ACOX2 ACOX3 ACP1 ACP5 ACP6 ACSBG2 ACSF2 ACSF3 ACSL3 ACSL4 ACSL5 ACSL6 ACSM1 ACSM3 ACSM4 ACSS1 ACSS3 ACYP1 ACYP2 ADA ADCY1 ADCY10 ADCY2 ADCY3 ADCY4 ADCY5 ADCY7 ADCY8 ADCY9 ADH1A ADH1B ADH1C ADH4 ADHFE1 ADK ADSL ADSS1 ADSS2 AFG3L2 AFMID AGK AGPAT1 AGPAT2 AGPAT4 AGPAT5 AGXT AGXT2 AHCY AHCYL2 AIFM1 AIFM2 AK2 AK3 AK4 AK6 AK7 AK8 AK9 AKR1A1 AKR1B1 AKR1B10 AKR1C1 AKR1C2 AKR1C3 AKR1D1 ALAS1 ALDH1A1 ALDH1A3 ALDH1L2 ALDH2 ALDH3A1 ALDH3B1 ALDH3B2 ALDH4A1 ALDH5A1 ALDH6A1 ALDH7A1 ALDH9A1 ALDOA ALDOB ALDOC ALOX15 ALOX5 ALPI ALPP AMACR AMDHD1 AMPD1 AMPD2 AMPD3 AMY1C AMY2A AMY2B AOC2 AOX1 APRT ARG1 ARSB ARSD ARSG ARSH ARSI ARSJ ARSK ARSL AS3MT ASAH1 ASAH2 ASL ASNS ASS1 ATAD1 ATAD2 ATAD3A ATAD3B ATAD3C ATIC ATP10A ATP1A2 ATP1A3 ATP1B1 ATP1B2 ATP1B3 ATP2B1 ATP2B2 ATP2B3 ATP2B4 ATP4B ATP5F1B ATP5F1C ATP5MC3 ATP5ME ATP5MG ATP5PB ATP5PD ATP5PF ATP6V0A1 ATP6V0A2 ATP6V0A4 ATP6V0B ATP6V0D1 ATP6V1A ATP6V1B1 ATP6V1C1 ATP6V1C2 ATP6V1D ATP6V1E1 ATP6V1E2 ATP6V1G1 ATP6V1G2 ATP6V1H B3GALT6 B4GALT2 B4GALT3 B4GALT4 B4GALT5 B4GALT6 BAAT BCAT1 BCAT2 BCKDHA BCKDHB BCKDK BDH1 BHMT BHMT2 BLVRA BLVRB BPGM BST1 CANT1 CARNS1 CARS2 CASP2 CASP3 CASP8 CASP9 CAT CBR1 CBR3 CDA CEL CERS1 CERS2 CERS5 CES3 CHAT CHDH CHKA CHKB CHST1 CHST10 CHST12 CHST13 CHST14 CHST15 CHST2 CHST4 CHST5 CHST6 CHST7 CHST9 CKB CKM CKMT1B CKMT2 CLYBL CMAS CMPK1 COLGALT1 COLGALT2 COMT COQ5 COQ7 COQ8A COQ9 COX10 COX11 COX15 COX16 COX19 COX20 COX4I1 COX5A COX5B COX6B1 COX6B2 COX6C COX7A2 COX7A2L COX7C CP CPS1 CPT1B CPT2 CRAT CROT CRYL1 CTH CTPS1 CTPS2 CTU1 CYB5R1 CYB5R3 CYB5R4 CYP11B1 CYP17A1 CYP19A1 CYP21A2 CYP24A1 CYP7A1 CYP7B1 DAO DARS2 DBH DCK DCTD DCXR DDAH1 DDAH2 DGAT1 DGAT2 DGKA DGKB DGKD DGKE DGKH DGKI DGKK DGKQ DHCR7 DHFR DHODH DHRS1 DHRS7B DLAT DLD DMGDH DNASE1 DNASE2 DNMT1 DNMT3B DOLK DPYD DUS2 DUT EARS2 ECH1 ECHS1 ECI2 EHHADH ELAC2 ENO1 ENO2 ENO3 ENO4 ENPP2 ENPP3 ENPP5 ENTPD1 ENTPD4 ENTPD6 ENTPD7 EPHX1 EPHX2 EPHX3 EPHX4 EPRS1 ERI1 ETFA ETFDH ETHE1 FAH FAN1 FASN FBP1 FBP2 FDFT1 FDPS FECH FH FHIT FKBP10 FKBP11 FKBP15 FKBP2 FKBP3 FKBP4 FKBP5 FKBP7 FKBP8 FLAD1 FNTA FOXRED1 FOXRED2 FPGS FTCD FTH1 FUT1 FUT2 FUT3 FUT4 FUT5 FUT6 FUT7 FUT9 FXN G6PC3 G6PD GAA GAD1 GAD2 GADL1 GAL3ST1 GAL3ST2 GAL3ST3 GALE GALK1 GALK2 GALT GAMT GAPDH GART GATC GATM GBA2 GBA3 GBE1 GCDH GCH1 GCK GCLC GCLM GCSH GDA GFPT1 GFPT2 GGPS1 GK2 GLB1 GLDC GLO1 GLS GLS2 GLUD1 GLUD2 GLUL GLYAT GLYCTK GMDS GMPR GMPR2 GMPS GNE GNMT GNPDA2 GNPNAT1 GOT1 GOT2 GPAM GPCPD1 GPD1L GPD2 GPI GPT GPT2 GPX1 GPX2 GPX3 GPX5 GPX7 GRHPR GSR GSS GSTA1 GSTA2 GSTA3 GSTA5 GSTK1 GSTM1 GSTM2 GSTM3 GSTM4 GSTM5 GSTO1 GSTO2 GSTP1 GSTT1 GSTT2 GSTT2B GUK1 GYS1 GYS2 H6PD HADH HADHA HADHB HAL HAO1 HARS2 HGD HIBADH HIBCH HK1 HK2 HKDC1 HMGCL HMGCR HMGCS1 HMGCS2 HMOX1 HMOX2 HPD HPRT1 HSD11B2 HSD17B12 HSD17B14 HSD17B2 HSD17B7 HSD17B8 HSDL1 HSDL2 HTATIP2 IARS1 IARS2 IDH1 IDH2 IDH3B IDH3G IDI1 IDNK IL4I1 IMPA1 IMPDH1 IMPDH2 ISYNA1 IVD JMJD4 JMJD6 JMJD7 KDSR KYNU L2HGDH LACTB LARS2 LCLAT1 LDHA LDHAL6B LDHB LHPP LIPA LIPF LPCAT2 LPCAT3 LPIN1 LPIN2 LPL LRAT LSS LYPLAL1 MAOA MAOB MARS2 MAT2A MAT2B MBOAT1 MBOAT2 MCCC1 MCCC2 MDH1 MDH2 ME1 ME2 ME3 METAP1D METTL13 METTL14 METTL16 METTL18 METTL4 MGAM MGME1 MGMT MGST1 MGST2 MGST3 MIOX MLYCD MMAB MMUT MOCS2 MOCS3 MOGAT1 MPI MPST MRM2 MSRB2 MSRB3 MT-CO1 MT-CO2 MT-CO3 MT-ND2 MT-ND3 MTHFD1 MTHFD1L MTHFR MTHFS MTO1 MUTYH MVD NADK NADSYN1 NAGLU NANS NARS2 NAT1 NAT2 NAXD NDUFA1 NDUFA10 NDUFA13 NDUFA3 NDUFA5 NDUFA7 NDUFA8 NDUFAF1 NDUFAF2 NDUFAF3 NDUFAF4 NDUFAF5 NDUFAF7 NDUFAF8 NDUFB11 NDUFB4 NDUFB6 NDUFB7 NDUFB8 NDUFB9 NDUFC2 NDUFS1 NDUFS3 NDUFS6 NDUFV2 NEU1 NEU3 NEU4 NFS1 NIT2 NME1 NME2 NME3 NME4 NME5 NME7 NMNAT1 NMNAT2 NMNAT3 NNT NOS1 NOS2 NOS3 NSUN2 NSUN3 NSUN4 NSUN5 NSUN6 NT5C NT5C1A NT5C2 NT5C3B NT5DC1 NT5DC2 NT5DC3 NT5DC4 NTHL1 NTPCR NUDT10 NUDT11 NUDT12 NUDT15 NUDT16 NUDT19 NUDT2 NUDT3 NUDT4 NUDT5 NUDT7 NUDT9 OAT OGDH OLAH OSTC OTC OXCT1 OXCT2 P4HA1 P4HA2 P4HB PAICS PANK2 PANK4 PAPSS1 PAPSS2 PARK7 PARS2 PC PCCA PCCB PCK1 PCK2 PCYT1A PCYT1B PDE10A PDE1A PDE1B PDE1C PDE2A PDE3A PDE3B PDE4B PDE4C PDE6B PDE6C PDE8A PDE8B PDE9A PDHA1 PDHA2 PDHX PDK1 PDP1 PDPR PFAS PFKFB1 PFKFB2 PFKFB3 PFKL PFKM PFKP PGAM1 PGAM2 PGAM4 PGAM5 PGD PGK1 PGK2 PGLS PGM1 PGM3 PGS1 PHKA1 PHKA2 PHKB PHKG1 PHKG2 PHYH PIGZ PKLR PKM PLA2G12A PLA2G15 PLA2G2A PLA2G2D PLA2G2E PLA2G4B PLA2G4C PLA2G4D PLA2G4E PLD1 PLD2 PLD3 PLOD1 PLOD2 PLOD3 PMM2 PNLIP PNLIPRP3 PNMT PNP PNPLA1 PNPLA3 PNPLA6 PNPLA7 PNPLA8 PNPO PNPT1 POFUT3 POFUT4 POLB POLD1 POLD2 POLD3 POLE POLE2 POLE3 POLG POLI POLK POLQ POLR1A POLR1B POLR1C POLR2A POLR2B POLR2C POLR2D POLR2G POLR2H POLR2I POLR2J POLR2L POLR2M POLR3A POLR3B POLR3C POLR3E POLR3F POLR3G POLRMT PPA1 PPA2 PPAT PPIF PRDX1 PRDX2 PRDX3 PRDX6 PRG3 PRIM1 PRIM2 PRKAA2 PRODH2 PRPS1 PRPS1L1 PRPS2 PRTFDC1 PSAT1 PSTK PTGDS PTGES PTGES2 PTGES3 PTGS1 PTGS2 PTS PUS1 PUS7 PYCR2 PYGB PYGL PYGM QDPR QPRT RARS1 RBKS RDH10 RDH11 RDH13 RDH14 RDH16 RDH8 REV3L REXO1 REXO2 RFK RPA1 RPA2 RPE65 RPIA RRM1 RRM2 RRM2B RTN4IP1 SARDH SARS2 SCD SCP2 SEPHS1 SGMS1 SGMS2 SHMT1 SHMT2 SI SIRT1 SIRT2 SIRT5 SIRT6 SMPD3 SMPD4 SMS SOD2 SOD3 SORD SPTLC1 SPTLC2 SPTLC3 SQLE SRD5A2 SRD5A3 SRM SRR ST6GALNAC1 ST6GALNAC2 STEAP1 STEAP3 SUCLA2 SUCLG2 SUGCT SULT1A1 SULT1A2 SULT1A3 SULT1C3 SULT2A1 SULT2B1 SUOX TALDO1 TARS1 TARS2 TAT TENT2 TENT4A TENT4B TFB1M TH THEM5 THG1L TK1 TK2 TKT TKTL1 TKTL2 TPH1 TPH2 TPI1 TPO TRMT10C TRMT11 TRMT13 TRMT2A TRMT2B TRMT5 TRMT6 TRMU TRUB1 TST TXNDC16 TXNDC17 TXNDC5 TXNRD1 TXNRD2 TYMS UAP1 UCK1 UCK2 UCKL1 UGDH UGP2 UGT1A1 UGT1A10 UGT1A3 UGT1A6 UGT1A8 UGT2A2 UGT2B11 UGT2B15 UGT2B7 UGT3A1 UGT3A2 UGT8 UMPS UNG UPB1 UPP1 UPP2 UQCRB UQCRC1 UQCRC2 UQCRFS1 UQCRQ UROD UROS VARS1 VARS2 VPS29 VPS4A WARS2 WRNIP1 XDH XYLB YARS2
Column: pnas.2413837121.sd01.xlsx-HTP-GENE

Genes (71): ACAT1 ACHE ACLY ACP1 ADK AFG3L2 AIFM2 AK7 ALDOB ALOX5 ATIC ATP2B4 BLVRA CASP8 CASP9 CAT CHKA CHST4 CKMT1B CTPS2 CYP19A1 DDAH2 DGAT1 DGKA DGKK ENO1 FHIT FKBP4 FXN G6PD GAPDH GPX1 GSTP1 HK1 HK2 IDH1 LDHA MGST2 MLYCD MT-CO1 MT-CO2 NAT2 NDUFV2 NEU3 NOS1 NOS2 NOS3 PDHA1 PDK1 PDP1 PFKP PGAM1 PGD PGK1 PGS1 PKM PLD2 POLR2A PRDX1 PRKAA2 PTGS2 RRM2 SCD SI SIRT1 SIRT2 SPTLC1 UGDH UGT2B7 UNG VARS1
Column: pnas.2413837121.sd01.xlsx-LTP-GENE

Genes (74): ALK AXL BLK BTK CSF1R CSK DDR1 DDR2 EGFR EPHA1 EPHA2 EPHA3 EPHA4 EPHA5 EPHA6 EPHA7 EPHA8 EPHB1 EPHB2 EPHB3 EPHB4 ERBB2 ERBB4 FER FES FGFR1 FGFR2 FGFR3 FGFR4 FGR FLT1 FLT3 FLT4 FRK FYN HCK IGF1R INSR INSRR ITK JAK1 JAK2 JAK3 KDR KIT LCK LTK LYN MATK MERTK MET MST1R MUSK NTRK1 NTRK2 NTRK3 PDGFRA PDGFRB PTK2 PTK2B PTK6 RET ROS1 SRC SRMS SYK TEC TEK TNK1 TNK2 TXK TYK2 TYRO3 ZAP70
Column: pnas.2413837121.sd02.txt--kinase; pnas.2413837121.sd03.txt--kinase

Genes (14): CSK DDR1 FES FRK INSR KDR MET NGFR PDGFRB PTK2 SRC SYK TEC TNK2
Column: pnas.2413837121.sd02.txt--kinase_group; pnas.2413837121.sd03.txt--kinase_group

Paper: PMC11588116
